Source: Rummagene, which extracts columns of genes from supplementary tables. Genes are given as human symbols even where the study used another organism, and not in the table's order.

Genes (9): MAP2K1, MAPK3, MAPK8, MAPK1, TNF, PIK3R1, EGFR, AKT1, MAPK10
Column: molecules-30-01157.nxml-Table_3-Target

Paper: PMC11901907
